Source: Rummagene, which extracts columns of genes from supplementary tables. Genes are given as human symbols even where the study used another organism, and not in the table's order.

Genes (13): CCL3, GAPDH, TICAM1, TIRAP, TLR1, TLR2, TLR3, TLR4, TLR5, TLR6, TLR7, TLR8, TLR9
Column: Data_Sheet_1.doc-0-Target_gene
Caption: 2021; Yan et al., 2021. Further details related to these protocols are shown in **Supplementary Table 1**  Click here for additional data file

Paper: PMC9511957
